Gene lists read by software from the paper's tables and supplementary files (Rummagene). Names were converted to human gene symbols, whatever the organism studied; row order is not kept.

Genes (544): USP25, TRIM43, DCAF11, FBXL18, RNF114, KCNRG, MED8, ZBTB38, UBE2A, TRIM55, ZNF598, TRIM35, FBXO7, ARIH1, UBE3A, RSPRY1, UBD, ABRAXAS1, UBA3, KCTD21, SH3RF2, BMI1, FBXO3, KLHL40, RNF182, RNF144A, ASB13, USP8, FBXO24, RNF146, DCAF4L2, RABGEF1, COPS7A, UBE2R2, DCAF7, ASB10, ZBTB32, USP46, FEM1C, RNF43, DZIP3, TRIM47, FBXO32, TRIM17, BTBD9, RNF168, HECTD3, KLHL3, SAE1, RHOBTB1, ANAPC13, USP48, LRSAM1, FBXO2, AIMP2, FBXO28, DCAF4L1, DCAF4, PAN2, TRIM42, ZBTB48, POMP, SOCS3, FBXO11, ZBTB9, OTUD6B, ZBTB35, RNF141, FBXL2, DDB1, ASB4, UCHL3, UBE2L6, CDC20, FANCM, COPS5, WDR82, FBXO33, PCBP2, FBXO5, PCGF6, TRIM74, TRIM15, FBXL20, ASB9, ZBTB1, MNAT1, ZBTB37, RNF214, UCHL5, RNF6, ECPAS, TRIM54, DCAF12L1, RNF139, TRIM62, RNF133, UBE2I, MDM2, USP14, RAB40AL, CUL3, TRIM51, UCHL1, GNB2, HERC4, RNF14, BCL6, KCTD5, FBXL19, OTUD4, TNFAIP3, SPSB3, FBXW11, SPSB1, UFM1, FBXW12, USP22, HSP90B1, XIAP, RHOBTB2, DCAF5, MKRN3, KLHL20, USP20, RNF24, ZBTB14, RNF13, RNF138, RNF40, RNF148, SPOP, ANAPC16, SHKBP1, ZBTB42, VHL, KLHL17, PJA2, KLHL28, KLHL1, USP21, FBXO22, RNF32, TRIM22, RNF31, TRAF1, FANCD2, TRIM39, ZBTB44, IQUB, USP37, SOCS4, TRIM48, KLHL12, BRIP1, ASB17, UBE2B, ATXN7L3, ASB11, RFFL, FANCA, FAAP24, ZBTB25, FBXW7, SOCS2, RNF175, FBXO34, DTX3L, RBBP6, RNF185, UBE2F, NDFIP1, ABRAXAS2, TRIM49, NDFIP2, MPND, RNF103, DTL, TRIM2, TRIM72, USP47, RNF166, FBXL15, RFPL3, USP26, DCAF12, UBE2O, UBE2T, RNF167, ZBTB26, TRIM41, TRAF3IP2, UBB, FBXO30, GMCL1, RAB40A, ASB8, RNF212, TRIM36, PSMD2, DCAF10, DCAF8, LRR1, TRIM37, DCAF16, FANCE, ZFAND4, PCGF1, KLHL4, RNF19A, RNF170, ZFTRAF1, UBE3C, NEURL1, BIRC2, LZTR1, RNF150, UBE2K, TRIM13, ZNRF4, FBXW10, USPL1, UBE2W, ASB5, ZBTB10, USP18, KLHL32, PHF7, WDTC1, RNF41, UEVLD, SIAH2, PDZRN4, WWP2, BTBD1, TRIM4, NAE1, CDC23, TRIM9, MYNN, CDC26, ANAPC7, BRCC3, RNF186, EED, SMURF2, BABAM1, TRIM11, KLHL10, FBXL4, TRIM61, BTBD8, RNF180, RBX1, USP49, UBE2V1, USP19, KBTBD7, TRAF4, ABTB2, TRIM32, KLHL29, RNF10, USP28, KBTBD2, MSL2, RNF126, RNF7, OTUB1, KLHL35, TRIM38, TRAF3, UBE2S, TRIML1, KLHL31, CUL5, GAN, SKP1, KLHL34, UBE2J1, LONRF1, UBTD2, ZBTB39, DCAF15, RNFT1, USP53, ZBTB22, RNF151, RNF111, RNF8, FBXO6, SPOPL, MGRN1, RNF5, KLHL15, KLHL9, ZBTB6, OTUD3, FBXO42, ZBTB43, UBE2M, USP15, RNF213, ANAPC5, RLIM, FBXO10, RNF130, ATXN3, TRAF2, RNF135, TRIM24, RCHY1, FBXO39, DDB2, FBXL8, SH3RF1, MYLIP, RC3H2, UNKL, ECT2L, USP12, TBL1X, ENC1, BTBD16, FBXO16, TRIM26, ANAPC11, UBE2D1, STAMBP, UBE2V2, ZBTB21, TRIM50, PHC2, TRIM25, PCGF5, KLHL13, ARMC5, RNF208, RAB40B, UFC1, SPSB2, RING1, USP36, TLE3, SOCS6, BABAM2, RCBTB1, OTUB2, ZBTB18, TRIM56, USP38, ABTB1, BFAR, RNF44, JOSD2, ERCC8, TRIM52, PSMA8, KLHL21, KCTD6, RNF144B, DTX1, RNF26, OTUD6A, USP32, HECW1, ASB2, FBXL13, TRIM60, UBOX5, DTX4, HERC6, KLHL25, RWDD3, RNF20, TRAF6, HERC3, TRIM21, USP42, ATG7, USP39, BTBD18, SLX4, UFD1, BIRC7, DTX3, ASB14, FBXL6, YOD1, FBXW4, ZBTB24, BRCA1, FBXL3, TRIM69, FBXO4, NACC1, ZNRF1, TRIM5, RNF181, RNF38, ASB16, TRAF5, ZBTB5, UBE2G2, FBXO44, USP10, ZBTB8A, CUL4A, NHLRC1, RNF113A, KLHL23, AREL1, FBXO27, RNF145, FBXO15, USP54, FBXO9, RFWD3, FBXL16, RNF125, KBTBD4, RNF34, USP16, CBLL2, CUL4B, ZFAND5, ITCH, SIAH1, FBXO40, FANCL, RIPK1, USP4, FANCF, RAB40C, UBE2Q2, UBE3B, TRIM23, KLHL22, LNX1, KLHL6, CGRRF1, RHOBTB3, COP1, TAX1BP1, JOSD1, LONRF3, UBAC1, PJA1, ANAPC1, LONRF2, USP3, UBE2E3, TNFAIP1, FBXO38, STAMBPL1, ZBTB16, UBL4A, BTBD6, KBTBD3, FANCG, NSMCE1, UBA5, UBE2H, USP33, BAP1, RNF19B, ZBTB20, CDC16, ZSWIM2, USP5, UBE2Z, FBXL14, KEAP1, RNF25, TRIM59, FBXL5, CDC27, FBXL17, CDH1, RNF11, FANCC, PATZ1, ANAPC10, MID1, BACH1, UBE2G1, ASB7, USP30, WWP1, UBE2U, CNOT4, TRAIP, USP1, TRIM28, RNF152, UBE2D3, USP7, MDM4, FBXO48, FBXO25, ZNF219, PML, BIRC3, KCTD13, PSMD14, UBL7, BTBD10, RNF115, MKRN2, RNF2, KLHL11, RCBTB2, ZBTB49, G2E3, BCL6B, ZBTB12, ZBTB45, ELOB, KLHL26, FANCB, USP44, SYVN1, FBXL7, CUL2, USP11, KLHL14, TRIM10, BTRC, GLMN, FBXL12, FBXO21, RNFT2, KLHL2, USP29, SKP2, ARIH2, ASB6, KLHL18, TRIM27, ASB3, SOCS5, UBR2, USP35, LNX2
Column: NIHMS1013108-supplement-Supp2.xlsx-Sheet1-ORF

Paper: PMC7053169
